Paper: PMC4472038 (part 4 of 5)
Source: Rummagene, which extracts columns of genes from supplementary tables. Genes are given as human symbols even where the study used another organism, and not in the table's order.

Column: mmc5.xlsx-Table_S4-Unnamed_57
Genes (61): ATP6V0E1, TCF25, INHA, FUT5, NDUFA13, CYP51A1, NCLN, NDUFB5, ELOB, HMGCS1, FGFRL1, JUND, TSPAN7, NIPSNAP3A, TCEAL9, NDUFA11, AFP, LRRD1, SERPINA1, TXN2, MC2R, GALC, ECI2, ATOX1, ASH2L, GSTP1, MOB4, SPINK1, ARHGDIA, KLHDC8B, ZNF90, UQCR11, SLC46A3, MRAP, POMP, PSMB2, UQCRQ, GPX1, HPGD, GLB1, AVPI1, UBL3, SLC25A1, PSMB7, TPM2, AS3MT, NDUFB8, ARL6IP4, VAMP2, OST4, CKB, PFN1, PSME1, CCT2, PRDX5, TAX1BP3, IRS2, DCTN2, TAF10, GRHPR, SH3BP5

Column: mmc5.xlsx-Table_S4-Unnamed_58
Genes (791): TKFC, SEPTIN7, UBC, SLC35F5, ARHGAP18, DNAJB1, UBQLN1, TMTC1, STOM, RNF10, TSC22D1, FDX1, SS18, LAMB2, TOMM20, SPTSSA, HSD17B4, UQCRC2, DLG5, PDP1, SEMA3B, WDR1, TIMP2, DKK3, CD47, BTF3, FLNB, SNRNP70, AKR1B1, SFPQ, POLR2A, HLTF, SRPRA, TM9SF2, ATP2B4, JCHAIN, TARDBP, G3BP1, GOLGB1, CD44, HUWE1, DLST, NUFIP2, BRD2, KLF3, HS2ST1, HTATSF1, SEPTIN9, MIMS2, BCLAF1, ENSA, MYLK, FLOT1, CALD1, SORBS2, CNTN1, RPL8, ZFAND5, CYBRD1, NDUFS1, PDGFD, KLF6, ARPP19, SMARCA1, AHCYL1, ARL6IP1, VPS13C, GSN, PRLR, ELOVL5, ACO1, CKAP5, GDI1, GLG1, ADH1B, PBXIP1, MATR3, HNRNPA3, STAB1, TMX4, CALM2, RGS2, RPLP0, ATP1A1, HSPA4, YBX3, ALDH9A1, CCDC47, SLC23A2, SCAP, ENO1, ZEB2, TPD52L1, TPP1, COX7A2L, ACTN4, RAB14, ATP6AP1, KCNQ1, PCGF5, SNRNP200, ACADSB, A2M, PANK3, MBNL1, CPEB4, RPL13, ITGA1, AP1G1, AP2B1, AHNAK, COPB2, CDC42, UBE2H, PCNX1, ESYT2, CREM, BBX, PKM, ABCA8, AFF1, IPO5, LUC7L3, NDRG1, MAP3K5, NDUFA5, TKT, PAFAH1B1, HIF1A, LCP1, PSD3, ATN1, HIPK3, HSDL2, SETD5, CCT7, PRUNE2, PDLIM5, CTNNA1, SLCO2B1, CYBB, UBR4, VAT1L, CSRNP1, SELENOF, CERS2, ZBTB4, LAPTM5, ZC3H11A, SPARCL1, HSPH1, STT3B, BLTP1, LAMP2, QPCT, BBS2, NDRG4, IBTK, ATF3, FAM120A, SPOCK2, LONRF2, RPS8, FNDC3A, VEGFA, TMT1A, FAM20B, NRCAM, ZFP36L1, RAB18, GLS, ITM2C, BNIP3L, STAT1, RTN4, CDV3, LRPPRC, PICALM, FSTL1, PON2, EPAS1, TSPYL4, SEMA6A, PPP1R15B, DUSP16, SAMHD1, TSPYL1, ATF4, LAPTM4A, CD9, MBNL2, YPEL5, CSRP1, SND1, ATP1B1, FGL2, ANXA6, SCD5, WAC, CAP1, RANBP2, IVD, ABCA1, RPN2, FBXL5, DAB2, PLXNB2, NR4A1, SGK1, CD74, NCKAP1, HLA-DRA, HNRNPH3, FOXN3, NISCH, CDH2, LRP1, PLPP3, TMSB4X, HNRNPK, TNS2, NARS1, PRDX6, CXCR4, CYB5B, FOSL2, TAOK1, CHD3, ELP1, EIF4EBP2, CD81, MACF1, ALDH2, ATP1B3, RRBP1, NFKBIA, OGDH, SUPT6H, ARFGAP3, RNF11, PCNP, GPI, CCN2, TNS1, MGST1, ECPAS, SOD1, FCGRT, MTSS1, ATRX, MSN, BAG6, HNRNPC, ZFR, CAPN2, DNAJA1, HNRNPF, TMBIM1, ADAMTS1, LAMB1, FAM168B, PTMA, THBS1, IL6ST, WSB1, FADS1, ARLN, EPB41L3, ISCU, FKBP5, RPS20, PDCD6IP, PNISR, KCTD12, RERE, EIF3A, C1QC, EIF5, YME1L1, RGS1, PUM2, MTUS1, TPR, SLC38A2, LMNA, STAT5B, EIF4B, CCT8, TMED10, CLCN3, BMPR2, ACADM, RHOBTB3, PRNP, ZFP36, C1R, HIPK1, VAT1, CCDC69, LIMCH1, SF3B1, NOTCH2, ZMYND11, EFEMP1, KCNJ5, SPTAN1, CYCS, TBC1D4, ETF1, NIBAN2, LDLR, CAVIN1, RNF213, CLK1, TMEM245, CYP11A1, NCOA7, PPP1R10, ATRN, FAM107B, CAT, SAT1, RPS6, HSD3B2, THRAP3, CLIP1, HLA-DPA1, SON, PHKB, WDR82, PPP1R15A, PRKACB, SSR2, SRSF1, LIPA, WDR6, ACTR3, ARAP1, VAMP3, NFIL3, CFL1, PARK7, DNER, PLEKHB2, CREB3L2, CYP21A2, MAT2A, NFE2L2, TNPO1, F13A1, TIMP1, SDCBP, XRCC6, LSP1, ADIPOR2, MCL1, DDB1, HLA-E, MYO7A, DDX3X, TGOLN2, ARRDC3, CD55, PLD3, TBL1XR1, MFSD6, HLA-B, TUG1, SURF4, RAP1GAP, AEBP1, PPP1CC, SESN3, EWSR1, BPNT2, CALR, RAB2A, KCNK2, LAMC1, TSPYL2, OGT, SIRT1, PRRC2A, KIDINS220, RTN3, CXCL12, NUMA1, CNN3, GPAM, HECTD1, CDC50A, USP9X, HLA-A, PCM1, LDHB, OSBP, UTRN, SEL1L, RHBDD2, DST, LUM, TM7SF2, PARM1, NR4A3, PALLD, GRN, EPS15, LARP1, PLBD2, EIF4G1, EZR, RPS24, PHACTR2, TAGLN, HP1BP3, XPO1, FBLN5, ALAD, SEC63, CHP1, ZC3H7B, TMEM106B, RPL3, TMED5, FOSB, SOCS3, DCTN1, CTTN, PSMD2, CAST, TNS3, CSF1R, SKIC3, CREG1, CTNND1, ABCC3, SEC24C, CHD4, PRCP, MYH9, RPL31, USP34, ABCB1, NAMPT, TMEM248, IARS2, CRTAP, TMEM123, KLF4, AMFR, RAB6A, RBM39, C1QB, TTC3, GOLM1, LIMS1, PAFAH1B2, SNX1, ATP5F1B, SSR1, ZBTB21, KDM5C, NPC1, KCTD3, SSR3, RPL4, MPRIP, VSIG4, AFF4, PABPC1, WDR26, CYB561, PFKM, GGA2, CPNE3, SEC31A, NDEL1, UBB, RPS9, HSPA1B, GPX3, ZBTB38, ADAR, NDFIP1, BST2, CTDSP2, LTAP1, SCP2, PBX1, PEA15, SRSF5, PAM, RPL5, ARPC2, SERPING1, AADAC, OXR1, SIAH2, YWHAQ, TH, CMPK1, EPB41L1, SLC25A3, NUCKS1, SNTB1, CDKN1A, SPTBN1, EIF3L, DDX17, MAN1A1, KIF16B, ACIN1, TPM4, SLC16A9, DDR2, PNPLA8, ASAH1, PJA2, UHMK1, HSPA9, GRSF1, SERPINA5, LMAN1, LEPROT, RNF144A, TRIP12, BGN, RAPGEF4, PAIP2, IDS, LIFR, RAB31, NEK9, CD14, CCNL1, MYL12B, FBXO21, MCFD2, LIMA1, ZKSCAN1, ABCF3, ECE1, IGF2R, VAPB, RPL19, RPN1, ITGB1, POLDIP2, SERINC3, TBC1D9B, PREPL, TUBB, OAT, SMARCA5, HERPUD1, CNBP, NR4A2, EIF3H, PIK3R1, ARFGEF2, CD163, MORF4L2, HOXA5, CLSTN1, XBP1, RNASE1, BCAP31, FBLN1, TGFBR2, USP48, SLC25A6, PDK4, IQGAP1, SLC39A14, CFH, RORA, SPART, LPP, HLA-DQA1, KLF9, MMP2, ARHGEF12, LAMP1, GOLGA4, MT2A, GNAQ, GNG12, SYNPO, TSPAN12, ARL1, RPS14, ARCN1, ABHD2, VAPA, RAD21, MAPRE2, KPNB1, GZF1, TPM3, CCN3, PLSCR4, WNK1, PER1, TM9SF3, TIPARP, RPS4X, TFRC, USO1, PPP2CA, GUK1, NFE2L1, ATP6V1B2, AKAP11, CCN1, ERGIC1, CREBL2, NBPF1, RPL28, PNRC1, RSF1, MGP, CYP11B2, ACSL4, TRAM1, CAPRIN1, ACAT1, SERBP1, PRKCA, STAT6, REEP5, DDX24, C3, MRAS, ID2, ACTB, AZIN1, SDC3, RPL10A, JAK1, GLUD1, ARL5B, MBTPS1, IL1R1, LRRC58, MTCL2, CHD2, TACC1, SYAP1, ALDH1A1, FUS, PTPN11, SEC61A1, GNB1, NAA50, SLC47A1, OCIAD1, PRRC2C, ASPH, SIRPA, UBA1, DLD, RPS23, GDI2, FLNA, HLA-C, RGN, RPS5, C11orf58, NPTN, SRSF11, GLUL, RBL2, PRPF8, MSI2, COPA, ARHGEF40, STAT3, CLIC4, AOX1, DYNC1LI2, BHLHE40, PHLDA1, HNRNPH1, GBP2, HIBADH, ZNF331, C2CD2, RPL27, TGFBR3, TMEM50A, ABLIM1, HSPA5, COQ8A, ST13, HSPA1A, HIPK2, NBR1, OCRL, SRSF6, CD164, PCYOX1, PACSIN2, WBP2, ACADVL, CHCHD2, JAZF1, ATP6V1A, FNDC3B, NDRG2, ZNF275, NONO, CCNL2, DYNC1H1, SEPTIN4, B4GALT1, G3BP2, SNX3, RPL37, SCG2, RPS12, IPO7, CYB561A3, MAP4, RETSAT, ANTXR1, SRSF3, SREBF1, FLII, QKI, CST3, OPTN, NEK7, SYNE1, ARHGEF3, ILF3, BAZ2A, TNRC6A, EDNRB, C1QA, COBLL1, BSG, JUNB, YWHAZ, C6orf89, HSPA8, BLTP2, SEC14L1, GANAB, NRP1, EGR3, HLA-DPB1, C1S, MARCHF6, SF1, MAPK1, SRP14, LPGAT1, RPL18, ARL8B, ARHGAP5, EEF1A1, PHF10, SMARCA2, RIMS2, GPD1L, FN1, SPAG9, RPS19, CPT1A, SDHA, ADGRV1, EFCAB14, VMP1, PGM5, RAB10, ENPP2, LMBRD1, ANO6, VWA5B2, LENG8, EIF3E, IREB2, PHF3, SLC29A1, STEAP4, MVP, SELENOP, CNOT1, CAPZA2, KIF1B, CAND1

Column: mmc5.xlsx-Table_S4-Unnamed_59
Genes (70): CDKN1C, HBA2, NBEAL1, TUBA1B, ATP5IF1, COL1A1, RBX1, XPNPEP3, COL4A2, INS-IGF2, ERH, ATP5F1E, COX8A, ATP5MC3, PNPLA2, APOA1, RPLP2, LAPTM4B, EIF3C, HBA1, ROMO1, MZT2B, ITFG1, TXNDC17, HBG2, MORF4L1, EEF1B2, GABARAP, RPL27A, PSMB1, SNCG, ATP6V0C, ATP5PF, PRDX4, COX6B1, CCT6A, GPX4, HBG1, NDUFA1, UBA52, SQLE, PCBP2, MEST, TCP1, BEX3, NDUFV1, RBP1, FIS1, PCBP1, RPLP1, PDIA3, RNF7, NACA2, MDK, CYC1, COMT, BTBD3, TMEM205, SOX4, IGF2, PSMA7, C1QBP, SSR4, MIF, UQCR10, FKBP3, LRRC75A, RTL8C, COX4I1, TMSB10

Column: mmc5.xlsx-Table_S4-Unnamed_60
Genes (59): TMEM167A, MAP1B, ACTR2, SRRM2, ARL6IP5, TUSC3, HNRNPU, HNRNPDL, SEPTIN2, EIF1, ATP2A2, KDELR2, METTL9, NCAM1, ALCAM, RAB1A, OS9, C6orf62, PPP1CB, YWHAH, NAP1L1, XRCC5, PENK, TOP2B, UGCG, SERINC1, HDLBP, FOS, RAD23B, SERP1, STARD7, EGR1, TUBA1A, CALM1, ADD1, MAGED1, DBH, RGS5, STMN2, TCF4, CALU, EIF4H, TLN1, MTDH, SEPTIN6, CPE, NDUFS2, DPYSL2, IGFBP4, DCN, HBB, EIF4A3, GSPT1, CELF1, SCARB2, JUN, CHGA, ATP6AP2, SEC62

Column: mmc5.xlsx-Table_S4-Unnamed_61
Genes (71): CLTC, RDX, PTP4A1, LGALS3BP, IMMT, GOLM2, SCARB1, DUSP1, ARHGAP36, CTSA, TMEM59, ARMCX3, POR, CIRBP, KCNK3, ARF3, CD59, HADHB, TMED2, IDH1, HADHA, PRDX1, MLEC, PAPOLA, CYP11B1, C7, NHSL3, SIK1, GHITM, EPHX1, GJA1, SOAT1, RHOB, LYVE1, PGRMC1, GRAMD1B, FADS2, SLC26A2, RBM47, TAX1BP1, UBXN4, GSTA1, RARRES2, RAB7A, CTSB, KTN1, ALDH3A2, RBBP7, APLP2, SLC40A1, ALAS1, LONP1, TBX3, SREBF2, TOB1, NR5A1, SQSTM1, IDI1, PPP2R1A, GNS, DHCR7, TSC22D3, HSPG2, DAZAP2, GABARAPL1, UCHL1, PRKACA, HSP90AA1, BTG2, CLU, CIMIP2B

Column: mmc5.xlsx-Table_S4-Unnamed_62
Genes (126): GSTA4, PTTG1IP, CTNNAL1, COL1A2, CCND2, PGK1, HNRNPA2B1, CALM3, ACTG1, EID1, ATP5F1A, DHCR24, ARF4, SKP1, B4GALT5, PEBP1, RACK1, DDX5, MSMO1, FDXR, PEG3, RPS11, TMBIM6, ALDOA, EEF2, YWHAB, AP2M1, PRKAR1A, IGFBP5, MRFAP1, SPARC, TPT1, SH3BGRL, HSP90AB1, RAB11A, TIMP3, GAPDH, CAPNS1, PRKAR2B, GNAS, CCNI, RPL13A, ZFP36L2, STAR, SULT2A1, APP, HMGCR, PEG10, USP22, CANX, ARF1, EIF4A2, CHGB, ITM2B, CSDE1, PRDX3, MXRA7, PPIF, TSPAN3, YWHAE, SARAF, MYL9, DLK1, SCPEP1, CCT3, HSP90B1, MAGED2, APOC1, COL3A1, RAC1, RPS3, ITGAV, PSAP, HACD3, LDHA, PRDX2, RPL23, KIF5B, RPL36, UBE2D3, NACA, GNAI2, TPI1, CS, PAPSS2, SRP9, ATP5F1C, FTL, MYL6, CYB5R3, RHOA, CD46, IGFBP7, DSTN, NUCLEOLIN, H3-3B, RPL32, MTCH1, RPL11, ANXA5, BTG1, CTSD, OAZ1, SCD, TLE5, TXNRD1, CYP17A1, MDH2, B2M, EIF4G2, MDH1, VIM, CTNNB1, RPL15, GASK1B, YWHAG, RPL37A, VCP, PTGES3, RPL35A, CD63, APOE, P4HB, HSPD1, CAPZB, PDIA6

Column: mmc5.xlsx-Table_S4-Unnamed_64
Genes (55): RTL8C, PODXL, RSF1, EIF3CL, MGST3, NDUFS4, TMEM205, PPP2CA, HMGA2, CLCN5, MCTS1, CACHD1, NHSL3, BEX2, NOP58, DAP, SNRPC, POLR2F, MRFAP1L1, TRAM1, HMGN3, PHB2, WNT5A, ATP6V1G1, LRRC75A, TOMM70, ATP5PO, HBE1, SSR4, BTG1, GPC3, APEX1, MIF, SPRR2F, COMT, MDH2, AMHR2, DEK, ELAVL1, LYPD1, MEST, DNMT3A, MAGED4, IFI6, IFITM1, LHX9, MACROH2A1, DPPA4, CTXN1, TSPAN6, TXNL1, TGIF1, TAX1BP3, SMARCE1, GNG2

Column: mmc5.xlsx-Table_S4-Unnamed_65
Genes (40): MVD, MTCH1, LRRD1, TXNRD1, MED4, CYP17A1, UCHL1, INHA, GSTA1, RPS4Y1, ELAVL2, S100A10, CYP51A1, CYC1, TOMM7, MAZ, IFI27L1, NDUFA13, IDI1, AMH, ITFG1, DHCR7, SCPEP1, APOC1, RIMS4, ID4, INSL3, COL4A1, HPRT1, HBA2, APOA1, MSMO1, SYCP3, NDUFV1, HMGCR, COPE, DYNC1I2, NEIL2, TAF10, APOO

Column: mmc5.xlsx-Table_S4-Unnamed_66
Genes (473): PPP1CB, FLRT2, EIF3E, MSN, PRELP, RPL28, MYO1C, LUM, UBE2H, GLO1, SNX1, CKAP4, DDIT4, ARLN, COX7C, MFGE8, MGAT1, FERMT2, PBXIP1, RAB10, CNOT12, ZNF664, RPLP0, ADGRA2, CDC50A, TMED7, PLCXD3, HMGB1, RNF11, SLC3A2, WDR6, CTSB, TGM2, THBS2, PCNP, WWTR1, REEP5, MAP1A, FBN1, SFRP1, BMPR2, GOLM2, CYBRD1, SPART, RPSA, IMPDH2, GDI1, ARL1, IRF2BP2, SERPINA3, TBL1XR1, PAM, LBH, ZNF331, ANGPTL2, LMAN1, RPS27A, ETS1, MBNL1, TPM2, AZIN1, TSHZ1, PARVA, LEFTY2, RHOBTB3, STAT5B, SMOC2, RBM12, KIDINS220, RPS23, RPL36AL, RPL7A, HIF1A, KIAA1191, SMAD4, SYNPO2, NR4A2, ZMYM3, ARHGAP21, CFH, GNG12, BHLHE40, ATF4, TNXB, RPRD2, NR4A1, PLA2G2A, DPYSL3, MRC2, TMEM245, RAB6A, LRP10, PPFIBP1, ARRDC3, UBTF, SMAD2, ECE1, CSRP1, P4HB, KLHDC8A, BAZ1B, ASH1L, FMOD, RPS14, OSMR, MATN2, TMSB4X, SSR1, CDON, EIF4B, TMEM43, NDFIP1, RPL6, MECP2, ZMYM4, HLA-E, RTN3, PTP4A1, EMILIN1, LGALS3, SCD5, MYL12A, PCYOX1, SULF2, IPO7, RCN1, TTC28, RPL24, ADAMTS1, ZBTB4, NARS1, HLA-C, TPM4, PIK3R1, NYNRIN, TIMP1, SKI, SH3D19, WIPF3, SEPTIN7, NPEPPS, SYNPO, RBMX, VAPA, MAP1B, HNRNPA1, HTATSF1, LTBP2, EIF3M, FYCO1, TCF12, EHD2, KANK2, PDCD4, WLS, H1-0, MCFD2, CAP1, BTF3, RPS16, AOX1, PPT1, AHCYL1, KLF3, AFF1, PRRX1, TAGLN, MAP3K5, PPP2R1A, IL13RA1, ATL3, SETD5, PGRMC1, SFRP4, MIMS2, ZC3H7B, PPP1R12B, ARID1A, ANTXR1, PPP2CB, SEC23A, PTPRS, EHBP1, PBX1, PTPRF, LAMP2, COL14A1, MAP3K20, ANTXR2, NFIC, NEURL1B, WFS1, EPRS1, RHOB, CRTC3, RPL22, NUCB1, CDV3, BST2, STAT1, MEIS1, CCDC3, RPS25, C11orf58, ATRX, GARS1, KPNA4, CCDC50, ABCA8, CGGBP1, PROK1, GREB1, RPL10, CTDSP2, SAR1A, IL1R1, CRTAP, PBX3, ACTN1, RPL30, CDH3, TAF7, ROCK2, AARS1, ANXA11, POLDIP3, PTGFRN, MYH10, PTEN, CRISPLD2, CBX6, MMP14, CDKN1A, MYL12B, LTBP3, HDGF, LEPROT, C3, HNRNPH2, SCP2, MGP, LITAF, SH3PXD2A, RPL37, KMT2E, STOM, MAOB, SGK1, PPP1R9B, CDH11, SOD1, RPS9, LMOD1, ZMIZ1, FILIP1L, SERF2, SLIT3, CAVIN1, SEC11A, FXYD6, FOXP1, EPAS1, ATN1, SVIL, NONO, SOS1, GATA4, APBB2, FEM1B, GNAQ, RAB21, ATXN7L3B, RPL26, PDLIM5, H6PD, SCRN1, TMEM263, CAMK2N1, TOMM20, SEC61A1, RESF1, HLA-DRA, CORO1C, PDS5A, NR4A3, ACTN4, NPC2, GNA13, ANO6, RPS8, ZC3H13, AHR, NPM1, CNN3, SMAD5, YWHAH, GPX3, EMP2, TSPYL1, TGFBR3, LPP, PLS3, DAZAP2, NOP53, CCDC47, KIRREL1, RAB7A, RPS15, RPL34, NFIX, CAPN2, KLF10, YTHDF3, HTRA1, CNN2, PLD3, VLDLR, HNRNPA1L3, FAM120A, SF3B3, SSR3, FBLN1, RPS18, IGFBP3, TFRC, SLC25A3, HGSNAT, ENAH, IFI16, SSRP1, ARNT, NDRG1, RPS5, COPB2, SRSF1, ARHGEF12, SLC7A2, STAT6, MCC, EIF3D, CXCL12, SS18, ADH5, RPL18, NCOR2, FOXO1, FSTL1, FHL2, KIF1C, PDGFRA, ACTA2, EIF2AK2, AMD1, SDCBP, TNS2, ATP1B1, SRP14, RPL29, GALNT10, THBS1, ZNF704, DENND2B, CD47, CCNG1, NFIA, KMT2A, GPNMB, CREG1, MBNL2, GNG11, DES, STAT3, SP3, FADS1, INSR, NRP1, HIPK3, PPP1R15B, PTGIS, SREBF2, SLC38A2, SCN7A, HSPB1, LDLR, TNS3, RPL10A, PAQR7, SLC39A6, ITGAV, PTMA, EFEMP1, RAB2A, ZKSCAN1, EEF1D, ISLR, ID2, LMNA, SOCS5, RPL27, RBM3, SNX3, CDC42, BNC2, NAA50, RSL24D1, RPS12, SELENOF, IFITM3, RPS3A, NID1, IQGAP1, SIK1, HSPB6, RSL1D1, SLC40A1, BTG2, COPG1, RPL31, MDM4, B4GALT5, IDS, LASP1, SERPING1, PNRC1, PDGFRB, CCN1, IARS1, PAFAH1B2, SMC1A, STT3A, C1R, SDC2, PDIA4, UTRN, FNDC3B, EIF2S3, CCDC80, HLA-A, PODN, CD59, MORF4L2, TAB2, ZYX, MVP, COL12A1, ESYT2, ST13, ARPC5, ENSA, KCTD20, SRSF7, YAP1, HNRNPD, EIF2S3B, INSIG1, TOB2, RPS19, LARS1, NAMPT, SESN3, CRKL, NFE2L2, CUX1, GOLGA3, ZEB2, JUNB, CREB3L2, WT1, N4BP2L2, EPHX1, FOSL2, PROS1, ABI2

Column: mmc5.xlsx-Table_S4-Unnamed_67
Genes (722): SMOC1, TAX1BP1, WDR45B, EP400, TOM1L2, KHDRBS3, UBE2N, CABYR, UBE3A, DNAH17, RUVBL2, PIKFYVE, ARGLU1, PPP3R2, PRPF6, HMGA1, ART3, SENP6, CETN1, CLOCK, UBA2, GOLGA4, PABPC4, SETD3, ZNF711, SNX14, SPATA22, MSL1, SUPT20H, UBR5, NDRG4, WDR26, PTGDS, ATG9A, SFMBT1, MBD1, RERE, TNKS, CRISP2, EIF4G3, NSD2, BSG, PRM2, TPP2, MICAL2, DNM2, BOLL, GPR107, LPIN1, U2SURP, SENP2, DYNC2I1, RFX2, PTCD3, TOMM34, CREM, CDR2, AGFG1, GAA, GGA1, ATP9A, HERC5, EFR3A, KNTC1, DDOST, AGBL5, SEC24C, HDAC2, ARHGEF11, MPRIP, GMPS, CLPB, ZNF518A, BAZ1A, RAE1, HYOU1, USP47, ARID2, ANKLE2, DGKD, CDC42BPB, KDM5B, SYCP2, EP300, RFWD3, ARIH1, YPEL5, DCAF12, PIK3R3, TRIM37, PI4KA, CCT5, MARCHF6, RNF19B, BLTP2, ACLY, INTS6, STIP1, OCRL, COL15A1, PTK2, CABLES2, BTBD1, SMURF1, SYMPK, CDC42BPA, NUP98, SLC6A16, NPLOC4, HMGB4, ZFP91, FLII, FAM53C, TMEM94, AKIRIN1, OXR1, KMT2C, MAPK6, NUP188, HDGFL3, TEX14, SEMA7A, MTCH2, BRAP, SMARCA1, HLTF, EPB41L3, ITPRID2, DHX30, TRIM36, BOD1L1, MBD6, FBLN2, ZFAND3, TUBA3C, GAPVD1, MTMR3, KIAA1210, VPS13A, SAP130, POMT1, BSDC1, ARFGAP3, NUP210L, FKBP5, AKAP3, SMC6, SMC1B, SPG11, ZMYM2, PPM1A, PSMD2, MARCHF7, PILRB, HECTD4, TKTL2, PIWIL1, SAE1, ARHGEF10, RFX4, REXO5, SERPINB6, SUN1, KIF2C, ASXL1, ARFGEF1, SMARCC2, CAB39, RUSC2, ZFAND6, TXLNA, SUGP2, AMFR, NISCH, SUCO, GYG1, CCDC117, SSX2IP, TPD52L3, CFAP43, SEC14L1, ADD3, MINK1, CALCOCO2, TCFL5, MFF, AKAP4, SIK3, JMJD1C, ZWILCH, HERC1, APH1B, FXR1, IFT122, AQP5, TOPBP1, CLDND1, SBNO1, ANKRD11, SRRM1, HSPA2, PLEKHG4, PWWP3A, BGN, BAZ2A, HK2, USP32, GBF1, CCP110, MARS1, MAEL, ZPBP2, RBL2, TBC1D9B, XPO7, GIGYF2, GSE1, SCCPDH, SNAPC3, CBL, FBRS, AP1G1, WAPL, EPS15, ALDH1A2, FBXW5, TSPYL5, DDX20, TTC12, DCAF7, HELZ, SLC41A1, ITCH, CCSER2, RNF38, TBL2, PCNT, SIN3B, TEX2, PHF8, ATXN2L, IZUMO4, DAZAP1, SIN3A, DCAF5, SOX9, EPB41L5, MLF1, NIPBL, RANBP9, XPO6, MEX3C, MYO9B, DNAJA4, TTBK2, USP1, MAST2, DPP8, SHCBP1L, EXOC5, MADD, CCT6B, MSH6, GATAD2A, PLEKHM2, ATP6V1B2, DESI2, PITPNA, CD99, RNF6, MRGBP, CCDC14, PDXDC1, RGS22, WDR87, SMG1, PIWIL2, MKRN1, PITRM1, NEK4, TTLL5, NCOA6, EXOC3, DNMT1, ILRUN, TESMIN, MARCHF8, MBTD1, TJP2, PIAS2, FBXO21, ACRBP, CLGN, INTS3, BLTP1, PDXK, SEC16A, CEP350, BIRC6, RIMKLB, QRICH1, PHC2, PFKL, TASOR, LRP8, CCDC88A, SNRNP70, MEPCE, PGAP6, HSPA4L, PAN2, BRDT, FATE1, ANGEL1, RTRAF, GCN1, MICAL3, ARPC2, STK31, HDGFL1, RNF19A, BRD8, BRPF3, MED13L, NBPF1, HDAC6, CUL4B, GAS6, PHF7, CIZ1, TCF3, REEP1, PRMT2IP, RCN2, DNAJC21, KIF5C, CRY2, PRM1, ALDH9A1, CHPF, MAU2, OTUD4, MAPKBP1, EHMT1, TANC2, GTF3C1, MYO9A, SLF2, IFT140, SYCP1, STAG3, PARP1, FBXO25, FDFT1, SLC12A7, UBXN6, STK39, PFKM, SLC26A8, SPATA20, KIF2A, ASAP1, ARFGEF2, CPD, LRWD1, DBF4, SLC2A14, CEP85, TPGS2, KMT2D, SLAIN2, VPS13D, MYCBPAP, NUP214, PSMF1, RETREG2, CSRNP2, PACS1, PIK3C2A, ACSBG2, IGF2R, TLE4, UBE2D2, ALMS1, TSC2, CSE1L, SENP1, S100PBP, GLB1L, CATSPERT, UAP1, NUP153, ANKRD7, PPP6R2, RBM5, WIPI2, UBAP2L, PRPS2, ZRANB2, COL16A1, CNTRL, TEX15, RNF40, INTS1, ZNF609, DNAJB1, CUL4A, MTCL2, NXF3, NUP58, IFT88, RALGAPB, H2AJ, NSUN4, LDHC, TFDP1, HTT, SBF1, KANSL1, PPP1R12C, LAMC3, CCAR2, AFDN, NRBP1, BRD1, C16orf82, WARS1, ATP1A3, GRINA, SLMAP, MROH2B, USP5, MED13, DZIP1, KCTD19, UBB, ATG13, DDX39A, CDK5RAP2, TASOR2, ZFAND4, MFN2, CPSF7, DZIP3, DMTF1, PCYT2, DRG1, TBPL1, DNAJC10, TDRD9, SERPINA5, BAG6, MCM4, DNM1L, ACADVL, WDR90, KNL1, PPP4R3A, ADAD1, CSNK2A2, ROPN1L, MDN1, ANKRD13A, GOLGA8A, GPBP1L1, CFAP97, RIF1, CAPZA1, MAN2C1, PPFIA1, UBE3C, DDX3Y, EWSR1, ZNF516, LYAR, DCAF1, KCTD2, ZNF532, ZMYND10, SPAG6, FBXO11, SEPTIN10, LANCL1, CLDN11, UPF1, KIF1B, NUP155, CLCN3, PGK2, SRRT, BOD1L2, MIA3, SETD2, LPIN2, SPPL2B, CELSR2, SLC7A5, SRSF10, TSN, GKAP1, KANSL3, MS4A14, SNX19, WDR62, DYNC1LI2, MYCBP2, CMTM2, UBFD1, TOLLIP, GPR137, BTAF1, GSG1, BUB1, CLPTM1L, PHF13, AMZ2, CPSF1, CATSPERG, HSF5, ARHGAP35, PLCG1, MTOR, CCNY, ZBTB44, VARS1, ZDHHC3, VDAC3, WDTC1, PPP6R1, ATMIN, DAZL, MLLT10, TRAPPC10, HSF1, PSMD6, CHST3, AKAP1, STK40, BAG5, CCDC62, CMTR1, DNHD1, TUBA3D, AK6, TNPO2, EHD1, CCDC158, ZNF318, HORMAD1, RAD17, SAMD4B, CDK12, KARS1, PPM1G, CUL3, BCAP29, YBX2, NR6A1, UBQLN3, WBP11, RANGAP1, ZDHHC5, CRAT, ZER1, ZNF106, GIT1, CUL1, SMCHD1, GAK, TDRD6, KLHL15, DNAJC27, DCTN1, MDC1, NCSTN, SRPK1, PPP2R1B, PTPN13, BAP1, USP11, CCDC136, AKT2, GPRC5B, SLC44A2, ATG2B, DOT1L, KDM5A, KDM3B, DDX4, FKBP4, RNH1, TSACC, MAPRE1, BPTF, SECISBP2, ZC3H14, STRN4, VSIG1, SRPK2, CNTROB, KDM1A, ODF2, DGCR2, SPTBN2, PFKP, CETN3, TCP11, TSLIG3A, SMCP, TTC21A, SMG5, NSD1, RAB11FIP5, DCUN1D1, STK36, UIMC1, IPO13, CCDC110, KAT7, FBXO7, RMND5B, CCHCR1, BAZ2B, SHOC2, LARP1B, GAS7, SORT1, RNF10, CTSF, U2AF2, TAOK2, CENPU, ZSWIM8, USP7, SOX30, RNF216, DDX25, LZTFL1, GOLGA8B, SRCAP, AHCTF1, DCAF4L1, PTCH1, DPY19L2, CLTCL1, PRND, PLA2G6, PCNX3, TKTL1, LRCH4, AP1M1, SIPA1L1, AHCY, GEMIN4, SUPT5H, TRAPPC8, STRBP, CLEC16A, PSME4, KLHDC3, TNP1, DUSP22, CSNK1D, RNF157, SOS2, STK11, REEP6, PPP1R7, SMC3, PIP5K1C, ADSS2, PHF1, INTS11, TTC7A, AP2A1, WDR48, BRWD1, GIGYF1, JCAD, RBBP6, POLE, MAN2A2, DNAAF1, RBM6, PLEKHB2, COIL, RNF114, XPO5, KDM3A, KDM2A, TP53INP1, FANCI, TRRAP, DCAF6, ATAD2, ZNF646, RPN2, NRDC, PPP2R5C, AP3D1, UBR4, ITPR3, RB1CC1, SLC2A5, ULK2, SLC12A6, CAMSAP1, UBN1, NAP1L4, RALGPS2, SGO2, COPS3, CBX1, ADGRG1, HK1, GNL1, C6orf89, TSGA10, STARD9, ATXN10, ASAP2, ZCCHC14

Column: mmc5.xlsx-Table_S4-Unnamed_68
Genes (34): MYADM, SAP18, BRK1, TCEAL9, NSA2, ANXA6, HNRNPR, ANXA5, SET, IFITM2, YWHAG, CLIC4, SH3BGRL, TOP2B, SERPINE2, RBFOX2, CALU, LDHB, TPM1, HACD3, RAB1A, SERP1, EIF4H, RPL13, CTNNAL1, NFIB, MAF, TRIM24, FGFR1, TMPO, XBP1, GSTP1, SYNCRIP, NRK

Column: mmc5.xlsx-Table_S4-Unnamed_69
Genes (7): TRA2B, POLR2B, CPE, JPT1, MBNL3, MCM7, SMARCA4

Column: mmc5.xlsx-Table_S4-Unnamed_70
Genes (12): LGALS1, GASK1B, GJA1, ZFP36L2, MYL9, STAR, CLSTN1, RAB14, C7, HMGCS1, MXRA7, SCD

Column: mmc5.xlsx-Table_S4-Unnamed_71
Genes (5): ALKBH5, PTPA, MAP4K4, PRAME, CST3

Column: mmc5.xlsx-Table_S4-Unnamed_72
Genes (288): POLR2A, CD74, ERGIC3, NBR1, SERINC1, ADAR, ZC3H11A, AP2M1, G3BP1, NUFIP2, PAFAH1B1, TM9SF2, YME1L1, RPL8, CTTN, HSPA8, GDI2, EIF3H, PUM2, TNS1, TACC1, FLNB, ATP2B4, DDX6, ETF1, UBQLN1, EIF4G1, RPL4, EIF5, USP9X, RPL3, GNS, ZFR, RBM25, BRD2, AKAP11, HUWE1, OGT, RPL5, DDX3X, RPS20, ABHD2, QKI, RRBP1, TSPYL2, HIPK1, RDX, PLEC, CD46, SPEN, SYNE2, ZFAND5, DST, WSB1, GNB1, COPA, LAMP1, PHF3, ENG, SRSF6, SPARCL1, TIMP3, SEPTIN9, ILF3, TNPO1, PJA2, JAK1, MARCKSL1, DDX42, CREBBP, CALM2, LENG8, BNIP3L, ACTR3, EFCAB14, DYNLL1, CBX5, TIMP2, EIF3A, SFPQ, VPS35, CKAP5, SPTAN1, NKTR, YBX3, ENO1, G3BP2, OPTN, RAN, ALDH1A1, SND1, SF1, RTN4, TMEM248, SPAG9, PRPF8, B4GALT1, CHD2, SPTBN1, THRAP3, STT3B, VWF, USO1, A2M, TAOK1, CCT7, HNRNPH3, ATP1A1, HLA-B, OGA, PCNX1, PDCD6IP, AKAP12, YWHAQ, GLG1, HNRNPH1, MCL1, UBC, PNMA1, NDST1, TGOLN2, PEA15, EPB41L2, KPNB1, SON, ELOVL5, GHITM, NUDT21, TMED10, TJP1, PRKACA, PRKCSH, GPBP1, ZNF638, CALD1, PICALM, SETX, SRSF3, FN1, WASF2, AP2B1, PKM, COL6A2, TMX4, ATP2A2, TUBB, STAU1, RPN1, OBSL1, CAND1, MAT2A, YLPM1, ABLIM1, DYNC1H1, ODC1, PLPP3, COL6A3, LTBP4, PALLD, WAC, SERINC3, SMARCA2, EIF3L, SF3B2, SURF4, NFE2L1, CAST, UBA1, NCKAP1, DNAJA1, SMG7, RPS6, TARDBP, ECPAS, PRKDC, AFF4, FUS, HADHA, BCLAF1, GSN, FNDC3A, CFL1, YWHAZ, IPO5, CD81, AEBP1, MAPK1, MYH9, TUG1, RBM39, TRIP12, ARCN1, SP1, USP34, ARHGAP5, RPS4X, UBXN4, HSPA5, C1S, GSTM3, EEF1A1, PRRC2C, CAPRIN1, FBXL5, DYRK1A, PRRC2A, TMEM59, ACTB, CHD3, CTNND1, NCOR1, HNRNPK, MATR3, LRP1, APLP2, LAMC1, HNRNPC, EIF1, POGZ, MACF1, LAPTM4A, TTC3, GFPT1, GLUL, RPS24, NCOA1, SMARCA5, SUPT6H, QSOX1, RGS5, CALR, SERPINF1, ARL6IP1, VAT1, GANAB, MPZL1, CD164, LAMB2, LARP1, AHNAK, PCM1, XRCC6, DDB1, SF3A1, ACIN1, RANBP2, VCL, LSM14A, EZR, SH3GLB1, CTNNA1, TSC22D1, NUMA1, CNOT1, SEC31A, FYTTD1, SUPT16H, HNRNPA3, NOTCH2, GOLGB1, ITGB1, SYNE1, ARF3, ATP5F1B, SF3B1, ADNP, YBX1, MYH11, LRPPRC, WDR82, NEK9, IL6ST, CASC3, FAM168B, MYLK, CIC, HECTD1, PEG10, PABPC3, RAB31, PLXNB2, SRSF11, HSPA9, PSIP1, HNRNPM, RPL19, EIF5B, EIF4EBP2

Column: mmc5.xlsx-Table_S4-Unnamed_73
Genes (59): EGR1, TMED2, CCND2, COL4A2, RPL11, SEC62, TUBA1A, OS9, RPL13A, TCEAL4, TCF4, DPYSL2, RPL35A, RPL27A, NUCKS1, RPS3, CD63, RPLP1, TMSB10, RPL32, SOX4, CTSD, IGF2, UBA52, SRP9, RBP1, PTMS, RPS15A, ANP32B, RPL23, PDIA3, TLE5, RHOC, PFDN5, NR2F2, PRDX1, HNRNPA0, TSPAN3, PFN1, MTDH, BEX3, ACTR2, CCT6A, STARD7, ARF4, SCARB2, EID1, HSPD1, H2AZ2, ZFP36L1, RPLP2, SRSF2, MDK, MAGED2, MYL6, PCBP1, IGFBP4, RAC1, PTP4A2

Column: mmc5.xlsx-Table_S4-Unnamed_74
Genes (25): EIF3B, RBBP4, TOP2A, NASP, ZNF207, GPX4, PAIP2, OAZ1, CBX3, KPNA2, CCT2, KHSRP, RNASE1, CKB, WASF1, PRPF40A, GATM, SMARCC1, HMGB2, IGFBP7, ILF2, SMC4, SPINT2, ISYNA1, SQLE

Column: mmc5.xlsx-Table_S4-Unnamed_75
Genes (22): HP1BP3, RAD23B, DHX9, FKBP8, TM9SF3, DDX17, SEPTIN2, CTNNB1, PNISR, CCT4, TLN1, PPP1CC, SRSF5, SEC63, CHD4, LUC7L3, SYPL1, SERBP1, HNRNPF, LGALS3BP, PRDX6, PTTG1IP

Column: mmc5.xlsx-Table_S4-Unnamed_76
Genes (15): DHCR24, MLEC, CALM3, HSPH1, PEG3, CLU, PRNP, BBX, TPR, PAPOLA, PNN, DAG1, KIF5B, CLTC, WNK1

Column: mmc5.xlsx-Table_S4-Unnamed_77
Genes (99): ATP5F1A, MAGED1, TMBIM6, CAPZB, PEBP1, TCP1, COL1A1, PSAP, HNRNPU, DCN, ALDOA, SRRM2, ITM2B, UBE2D3, NUCLEOLIN, MRFAP1, SPIN1, DSTN, SNRNP200, FTL, RHOA, VCP, HSP90AB1, CALM1, COL1A2, NAP1L1, HDLBP, HSP90B1, RPS11, EIF4A2, GSPT1, TRIM28, CCNI, CCT3, LDHA, ARF1, RBBP7, VIM, CNBP, KHDRBS1, CANX, MORF4L1, MAP4, PRKAR1A, XRCC5, MMP2, SARAF, TMEM123, RPL15, HSP90AA1, IGFBP5, ACTG1, HNRNPDL, HSPA4, YWHAE, PCBP2, TPT1, HNRNPUL1, C6orf62, RAD21, CSDE1, DDX24, RACK1, RBPJ, CAPNS1, DDX5, WDR1, HNRNPA2B1, XPO1, STMN1, ARPP19, GNAS, GAPDH, YWHAB, PABPC1, APP, COL3A1, FLNA, ADD1, H3-3B, SPARC, EEF2, KCTD12, CIRBP, RAB11A, RPL37A, B2M, KTN1, USP22, CYB5R3, CELF1, NACA, GNAI2, EIF4G2, PTGES3, COL6A1, KDELR2, SKP1, TUBB4B

Column: mmc5.xlsx-Table_S4-Unnamed_79
Genes (46): FOXP1, APOO, PPIF, PPP1CC, ARF4, DCTN2, ZNF207, KLHDC3, SNRPB, HAX1, HBE1, ATOX1, FAU, TRIM24, TMEM258, GSTP1, YWHAH, NDUFS3, DDT, SRPX, ITGB1BP2, PSMB7, CDH11, ANAPC11, PDIA6, SET, ZNF90, MIF, POLR2F, CCT2, TYMS, EVL, LRRC75A, SLC20A2, STARD3NL, FKBP8, TCP1, IRX3, EIF4H, HIGD2A, SNTA1, PNKD, MRPL33, FGF18, RPL13, FBN2

Column: mmc5.xlsx-Table_S4-Unnamed_80
Genes (36): SSR3, GTF3A, RSU1, POPDC1, PCBD1, CTDNEP1, STRIP2, IARS2, NFIC, NDUFS4, TUSC3, NDUFB11, NSA2, ATP5F1E, GCOM1, MYZAP, SRI, RHOQ, BRI3, RAD23A, COX6A2, COL21A1, CITED2, TTC3, TOMM70, DDX1, MZT2A, MRPS24, CRLS1, TMEM205, FBLIM1, PSD3, MASP1, HEPH, FXYD6, RMND5A

Column: mmc5.xlsx-Table_S4-Unnamed_81
Genes (21): CTBP1, POSTN, COL5A2, NR2F2, ADAMTS8, TMED2, C6orf62, DCBLD2, MAP4K4, SFRP5, SPON2, MTPN, SPATS2L, PLAC9, IRF2BPL, PSMA2, MACROH2A1, DAP, KDELR2, BTG1, FUT5

Column: mmc5.xlsx-Table_S4-Unnamed_82
Genes (640): CTNND1, EIF5B, TNS2, PDE1C, PODXL, ARL6IP5, HADH, MICAL2, TMEM59, UTRN, LIMCH1, UGP2, ABHD2, USO1, DVL3, MRAS, MAT2A, GPX3, CD46, CHD4, PCGF5, FILIP1, TACC1, SERPINF1, FOS, MATN2, IQGAP1, TENM2, PHLDB1, COX7B, BMP10, KPNA4, SFPQ, UBR3, DGLUCY, SPTBN1, HSPA8, PLS3, HIGD1A, PI16, RPL10A, MATR3, FRY, EIF3E, RAD21, FOSB, SLC39A14, TAX1BP1, RPS6KA2, COX7A1, FOXN3, IPO5, PALLD, TPCN1, SGCD, CUX1, PKIG, RRAGD, LTBP4, FAM168B, TMED10, COL6A3, CALR, UBE2H, MLIP, KIAA0232, ARHGEF12, MPRIP, KANK1, BPNT2, DECR1, ANAPC16, MGLL, AKAP6, BTF3, ILF3, NMRK2, CALCOCO1, ANXA11, SLMAP, UQCRC2, SPOCK1, MGAT5, RPS5, PAPOLA, MPDZ, ATP2B4, ETFA, PUM2, RPS16, TMEM182, AHNAK, ARCN1, HLA-DRA, TUBB, RABGAP1L, VEGFA, EGR1, MYH10, EXTL3, BMPR2, TRAK1, HEG1, TSPAN18, SLC44A2, PTPN11, BTG2, GNS, PICALM, SPARCL1, OXCT1, COX7C, LMAN1, IDS, HECTD1, KIF1B, PTPRM, EZR, SNX3, SF1, CNN3, ALKBH5, SREBF2, GLUL, GPRC5B, MAP7D1, DPT, POLR2A, CD59, RPS14, AKAP12, NEK7, CALCOCO2, DELE1, PCMTD2, EIF5, ABCA8, TAGLN2, GYS1, UQCRB, PCYOX1, FLT1, DDX24, YWHAQ, EFCAB14, MAST2, ABLIM1, TRIP12, NFE2L1, LAPTM4A, COPA, SERINC3, NRAP, VLDLR, CRY2, NDRG2, DDB1, CD93, TP53INP2, OGDH, CUL4A, FILIP1L, ACTB, EWSR1, HERC1, PRDX3, WDTC1, EIF3H, EIF4EBP2, ANKH, PJA2, TRAK2, RBPMS2, SAMD4A, SEPTIN7, WAC, MAOB, HADHA, LRPPRC, PRKAG2, SLC25A11, CD34, WSB1, LYNX1, USP13, AFF1, ALPK2, ATP13A3, BSG, NDUFA5, YWHAZ, DUSP1, SRSF3, CCDC141, ANGPTL2, SLIT3, VWF, COL6A2, SEPTIN5, SYNM, FGFR1, YME1L1, SH3GLB1, C1QTNF1, RPS20, TMBIM1, GRB10, CRTAP, OBSL1, CDK18, ALDH2, VPS13A, ACTN4, SLC6A6, FAM120A, CAPZA2, HSPB3, REEP5, KANK2, FBLN1, SNRNP70, CDH13, WNK2, LUC7L3, EIF1, GABARAPL1, TGFBR2, DENND5A, CGNL1, GOLGA4, TNNI3, CCN1, CBX7, ENO3, SDCBP, CCT7, SH3RF2, PRPF8, PTGFRN, CXCL12, ZFAND5, EIF4G1, PREPL, UBB, NR4A1, MCL1, HSPA9, LAMB1, TMSB4X, ACTA2, DLST, HSPB8, ACACB, TPM4, AP2B1, SLN, FGF12, TNS1, NRP1, RETREG1, DST, STAT3, NDRG4, SLC29A1, EIF3A, IPO7, TUG1, AP2M1, MLPH, DDX17, NCAM1, SYNE1, RAB2A, PEA15, SLC25A3, TMEM123, C6orf89, RBM39, KIF13A, ZEB2, LMNA, GAS7, SLC2A4, UBC, HNRNPH1, BHLHE40, PROS1, RPS6, RPL5, FMO2, SIPA1L2, YAP1, SLC4A3, MAGED1, LTAP1, RBM20, IGFBP3, CTNNA1, EIF4B, TRDN, HUWE1, BRD2, LRP1, KLHL31, CPNE5, NPPB, CAPN2, NCKAP1, PKP2, ITGB5, C7, SPTB, SRSF5, TM4SF1, SLC40A1, HLA-E, ATP5F1B, PIK3R1, LARP1, ATP5MC2, HIPK2, NMNAT2, PLIN4, NFIX, ACADM, FLNA, SCN5A, RPS4X, SDHA, PTGDS, VDAC1, CCDC69, ATP1A2, SLC41A1, HLA-B, ACAT1, PARM1, MYOM1, ARHGAP5, ECE1, CAVIN2, NTN4, BTBD1, UNC45B, PRRC2A, MYLK3, ACADVL, JUP, ZFP36, SLC25A12, ERBB2, SUN1, TM9SF3, TNS3, FITM2, PARK7, CFL2, LPP, HK1, MYL12A, DDX6, GATA4, CYCS, COX6C, TNXB, BGN, RHOB, CDC50A, C1S, CD99, EPB41L2, GPD1L, CD151, RPL8, ALPK3, MAPKAPK3, ITGA7, TOP2B, ATPAF1, CD74, EEF1A1, CYBRD1, SRF, CD9, RERE, SORBS1, CHRM2, CD164, SUCLG1, FBN1, KIF1C, ILRUN, CLU, TMX4, SOD1, TRIM63, PPP1R3C, AKAP13, PSMD2, CAPRIN1, PIGT, RPS9, RNF10, CRIM1, TMEM127, ATP5MC1, ARHGAP1, USP47, CCN2, ATP1A3, IFNGR1, HSDL2, PYGB, ZMYND11, KLF9, FXR1, TANC1, MYO1C, UBA1, EPAS1, OXA1L, MYH11, USP9X, RBM3, PAFAH1B1, ATN1, ADI1, BAG6, SBDS, ADH1B, EIF3L, TBX5, PDE3A, GHITM, TSC22D1, DSG2, NTN1, TXLNB, MTUS1, TIMP2, THBS1, OPA1, NNT, RCAN2, SRL, SEC31A, CMYA5, FMOD, SLC38A2, QSOX1, CST3, DPYSL3, MGP, C10orf71, RPS8, SPTAN1, FKBP9, TPM3, SETD7, XRCC6, GOT2, ABLIM3, PRKACA, ARPP19, ABR, RAF1, LAMC1, HNRNPK, CLIC5, NOTCH2, SH3D19, ADAMTS1, MYPN, DSP, FYCO1, CPNE3, DDX3X, EFEMP1, IL6ST, THSD4, ZBTB4, EXOC6B, PLXND1, ESYT2, MAPKAPK2, FBXO40, ZBTB47, NDRG1, SLC38A1, YBX3, PDE4DIP, GOLGB1, CDS2, DMD, GBA2, SYNPO2, PDGFRB, COL14A1, HIPK3, STOM, PDZD2, PGM5, ATAD1, EMP1, YBX1, TUFM, SQSTM1, ACADSB, RPL19, PABPC1, SRRM2, LMOD3, SERINC1, HSPA5, DPYSL2, ATP5PB, SLC6A8, CCSER2, PTDSS1, MARCHF6, DTNA, FBLN5, CFH, CTDSP2, DYNC1H1, SERPING1, SYNE2, PNLIP, HERPUD1, PDLIM1, FUS, PPARA, KCNIP2, RPL4, TCAP, GANAB, SORT1, PGM1, PCM1, NBR1, FLOT1, MYH7B, MORF4L2, LMOD2, DUSP3, AGT, ANTXR1, CFLAR, HHATL, RAB7A, TSPAN9, LENG8, LTBP1, ISCU, UBR4, TMEM245, NDST1, SON, MAPRE2, WDR82, DCAF6, OGA, FBLN2, TGOLN2, MYL12B, MYH9, ACO2, CALM2, STAT6, JCAD, OPTN, NR1D2, AEBP1, SF3B1, UQCRFS1, ANK2, TJP1, CTTN, MAPK1, ANK3, C6, CAVIN1, GLG1, OGT, ST3GAL1, GNB1, RPS24, SRP14, CTNNB1, PPP1R12B, PRDX6, CSRP1, CDH2, HP1BP3, LAMA4, DNAJA4, OBSCN, TEAD1, SPHKAP, TOM1L2, IMMT, ARHGAP35, ENO1, COQ8A, ETS1, AKAP1, ZNF106, MYOM3, MBTPS1, MFGE8, PRELP, RPL3, MFAP4, CPE, MYO18B, NDUFA10, SVIL, JAK1, CCND1, PCOLCE2, PLPP3, ASPH, SAT1, THRA, NEK9, DIRAS1, SGCB, ENG, LTBP2, TOMM20, CAV2, PRKAA2, CORIN, GSTK1, DLD, ADAR, MBNL1, ATP1A1, MAGED2, PNISR
